Source: Rummagene, which extracts columns of genes from supplementary tables. Genes are given as human symbols even where the study used another organism, and not in the table's order.

Genes (14): ACTB, ADCY2, CCL5, CLDN1, CXCL8, CXCL9, IFNG, IL10, IL1B, IL6, OCLN, ORAI3, TJP1, TNF
Column: foods-14-04110.nxml-Table_1-Name

Paper: PMC12692677
